Paper: PMC7359839
Source: Rummagene, which extracts columns of genes from supplementary tables. Genes are given as human symbols even where the study used another organism, and not in the table's order.

Column: EVA-13-1400.nxml--Taxa
Caption: Average pairwise genetic distances between species, as computed in phylip, are presented in Table **2**  Average pairwise genetic distances calculated between species of Catostomus (Pisces: Catostomidae) from the complete sequence alignment of all 14,007 loci used in Bangs et al. (2018)BHSDESRGSMTSFMSSOSRBSUTSWTSLNS
Genes (6): DES CSF1R ESCO2 TIMM8A XYLT2 PITX2
